Paper: PMC6142220
Gene lists read by software from the paper's tables and supplementary files (Rummagene). Names were converted to human gene symbols, whatever the organism studied; row order is not kept.

Column: pnas.1711888115.sd03.xlsx-Non-silent_complex_I_variants-Symbol
Genes (6): MT-ND2, MT-ND4, MT-ND4L, MT-ND5, MT-ND3, MT-ND1
